Paper: PMC8770867
Gene lists read by software from the paper's tables and supplementary files (Rummagene). Names were converted to human gene symbols, whatever the organism studied; row order is not kept.

Column: fmolb-08-781424.nxml--Related_gene
Caption: RNAs, including miRNAs, long non-coding RNAs and circRNAs (Figures 1, 2, 3 and 4; **Table 1**)  Dysregulated circRNAs in intervertebral disc degenerationCITED2DISC1SOX4KIAA0355BTRCSTAP1ITCHSIRT1XIAPERBB2Erk1/2MMP2CEMIPSFRP1MMP-2MAPK/NF-κB
Genes (13): BTRC, CEMIP, CITED2, DISC1, ERBB2, GARRE1, ITCH, MMP2, SFRP1, SIRT1, SOX4, STAP1, XIAP
